Paper: PMC4630409
Source: Rummagene, which extracts columns of genes from supplementary tables. Genes are given as human symbols even where the study used another organism, and not in the table's order.

Column: MI2015-794143.nxml--Family
Caption: Most are specific to TLR7, although resiquimod is also able to activate TLR8 [70]. **Table 1**  Summary of TLRs and NLRs in human innate immunityToll-like receptors(TLRs)TLR2TLR3TLR4TLR5TLR6TLR7 and TLR8TLR9NOD-like receptors(NLRs)NOD2NALP3
Genes (8): NLRP3 NOD2 TLR2 TLR3 TLR4 TLR5 TLR6 TLR9
